Paper: PMC4433860
Source: Rummagene, which extracts columns of genes from supplementary tables. Genes are given as human symbols even where the study used another organism, and not in the table's order.

Column: v1.xml-Table_3-Unnamed_6
Genes (42): ASXL1, ATP2B3, BCOR, BFAR, BLCAP, BPTF, CACNB3, CAMK2G, CDC14A, CLCN5, CYCS, DNAJC24, DSG1, EMX2, ERCC6L, FOS, GZMM, HHIP, HSPB2, HTR4, IL22RA2, LARP1, LMTK2, MET, MSRA, MUL1, NFIB, NINL, OR10A7, OSBPL11, PDE10A, PIGA, PTPRD, SCN2B, SENP6, SLC12A5, SLC22A6, SLC2A13, SYNPO2, TAF1C, WFDC12, ZNF747
